Paper: PMC10621741
Gene lists read by software from the paper's tables and supplementary files (Rummagene). Names were converted to human gene symbols, whatever the organism studied; row order is not kept.

Column: fcvm-10-1185873.nxml--Gene
Caption: The sequence information for all primers produced by Servicebio (Wuhan, China) is provided in **Table 1**  The primer sequences for 4 m6A-related genes and GAPDHGAPDHYTHDF2YTHDF3HNRNPCZC3H13
Genes (5): ZC3H13 HNRNPC GAPDH YTHDF3 YTHDF2
